Paper: PMC8528161
Source: Rummagene, which extracts columns of genes from supplementary tables. Genes are given as human symbols even where the study used another organism, and not in the table's order.

Column: fmicb-12-740348.nxml--ID; fmicb-12-740348.nxml--ID_no
Caption: to Val24 (M1_V24del) in the ompC gene of all the E. coli isolates (29/29) (**Table 3**)  Characteristics and resistance mechanisms associated with concurrent carbapenem-colistin among Enterobacteriaceae isolated from animals in NigeriaB14B22C40E41L6L13L15L16L17L20L3L18L22L23L25L26L27L28L29L31L36L38L39L40L41L43
Genes (15): CNOT11, NDUFA6, NDUFB9, RPL18, RPL22, RPL23, RPL26, RPL27, RPL28, RPL29, RPL36, RPL38, RPL39, RPL41, UBA52
